Paper: PMC8957256
Gene lists read by software from the paper's tables and supplementary files (Rummagene). Names were converted to human gene symbols, whatever the organism studied; row order is not kept.

Column: Table1.XLSX-Table_S3-Table_S3_Primers_used_for_quantitative_real-time_PCR
Caption: Click here for additional data file
Genes (8): ALDH1A2, BCL2, CDK1, ESR1, LHX9, PCNA, PITX2, SF1

Column: Table1.XLSX-Table_S5-Unnamed_1
Caption: Click here for additional data file
Genes (982): AAAS, AASDH, ABCA12, ABCB1, ABCC4, ABCD4, ABHD17B, ABHD18, ABL2, ACAD11, ACE, ACKR3, ACOT12, ACTA2, ACTC1, ADAM12, ADAMTS12, ADAMTS19, ADCY9, ADGRD2, ADGRG1, ADRA1B, ADRA2A, AEBP1, AFF3, AGBL1, AGMAT, AGO2, AGPAT4, AGT, AGTR2, AK6, AKAP19, AKR1B10, AKR1D1, ALCAM, ALDH1L2, ALX1, AMD1, AMH, AMY1A, ANGPT1, ANK1, ANKEF1, ANKH, ANKRD1, ANKRD27, ANKRD29, ANKRD50, ANLN, ANXA2, AOAH, AP1AR, AP1S3, APBB1, APCDD1L, APLP2, APOLD1, APP, AQP11, AQP4, AQP9, ARFGAP1, ARHGAP27, ARHGAP8, ARHGEF16, ARHGEF26, ARID3A, ARL4A, ARMC2, ARNT2, ARPC1B, AS3MT, ASB1, ASB15, ASIC1, ASIC4, ASRGL1, ASTN1, ASZ1, ATCAY, ATL1, ATMIN, ATP2B1, ATP7A, ATP7B, ATP8A2, ATP8B2, ATRNL1, ATXN7L3, AWAT1, B4GALT6, BACH2, BAIAP2L1, BARD1, BARX2, BBS9, BCAS1, BCL9, BIRC7, BLOC1S6, BLTP3A, BMP2, BMP4, BMPR1B, BRD2, BRF2, BRINP1, BTBD19, BTBD7, C1QTNF12, C1QTNF7, C1R, C7, CA4, CA8, CABP1, CACNA2D3, CALD1, CALHM2, CALML4, CALR, CALR3, CAMK1D, CAMK2D, CAMKK1, CAP2, CAPN13, CARD9, CAVIN1, CBFB, CBLN1, CCDC149, CCDC170, CCDC60, CCDC92, CCK, CCKAR, CCL19, CCN4, CCSER1, CD180, CD1B, CD247, CD7, CD74, CD8B2, CD99, CDA, CDCP1, CDH11, CDH13, CDH18, CDH23, CDK2, CDKL2, CELF2, CEP192, CEP250, CEP85, CFAP99, CHAF1B, CHRM2, CHRM4, CHST8, CIDEC, CILP, CITED4, CKB, CLCN1, CLDN1, CLDN2, CLEC3B, CLGN, CLIP4, CLMP, CLVS1, CMTM8, CNDP1, CNP, CNTFR, CNTN4, CNTNAP2, COG6, COL1A2, COL3A1, COL5A1, COL6A1, COL9A1, COLEC11, COLEC12, COLGALT1, CORIN, COTL1, CPA6, CPAP, CPEB1, CPM, CPNE8, CRACR2B, CRB1, CREB5, CRISPLD1, CRK, CRTAC1, CSF1R, CSMD3, CSRP1, CTNNA2, CTSK, CTSS, CTTNBP2, CXCL14, CYB5R4, CYGB, CYP17A1, CYP19A1, CYP1A1, CYP26A1, CYP2D6, DACH1, DAPK2, DAZAP2, DAZL, DCBLD1, DCP2, DCUN1D5, DDX4, DENND2B, DENND5B, DEPDC1B, DGKQ, DHCR24, DHRS13, DHX58, DIPK1C, DIRAS2, DISP1, DLGAP2, DLGAP3, DMAP1, DMRT3, DMRTB1, DNA2, DNAJB1, DNAJC6, DNASE2B, DND1, DNM3, DOCK2, DOK2, DOK5, DPY19L4, DRAXIN, DRC5, DRC7, DRD3, DRGX, DTNA, DUS4L, DUSP1, DUSP26, DUSP8, DZIP1L, E4F1, EAF2, ECRG4, ECT2, EDNRA, EEF1A2, EFNB2, EGLN3, ELAVL2, ENC1, ENGASE, ENKD1, ENOX1, ENPEP, EOMES, EPB41, EPB41L4A, EPB41L5, EPB42, EPCAM, EPHB3, EPHX1, EPHX4, EPS15L1, ERC2, ERG, ESCO1, ESM1, ESR1, ESRP1, ESRP2, ETNK2, EVC2, EVI2A, EXTL3, FAABTP, FADS2, FAM124B, FAM241A, FAS, FBN1, FBXL8, FBXO4, FBXO40, FBXO5, FCHO1, FDX1, FER1L6, FERMT2, FETUB, FGF10, FGF13, FGFR2, FGL1, FGR, FHL2, FIGNL2, FITM2, FKBP6, FKBP7, FLI1, FMO3, FOLR1, FOXN1, FOXN2, FOXP2, FRRS1, FRS3, FSCN1, FSTL1, FTH1, FXYD6, FYB1, FYN, FZD3, G6PC3, GABRA1, GABRA3, GABRQ, GABRR2, GAD1, GADD45B, GALNT17, GAR1, GAS2L3, GATA5, GATA6, GBGT1, GCHFR, GDPD4, GDPD5, GGA1, GHR, GHSR, GIMAP1-GIMAP5, GJA1, GJA4, GK5, GKAP1, GLI2, GLRX, GLT8D2, GLUL, GMIP, GNG10, GNG2, GPAM, GPHN, GPR137B, GPR146, GPR157, GPR183, GPR20, GPR39, GPR63, GPR65, GPSM1, GRAP2, GREM1, GREM2, GRIA1, GRIA4, GRIK4, GRK7, GSTT1, GTF2A1L, GTSF1, GUCY1A1, GUCY2C, H1-8, HABP4, HACL2, HBEGF, HDX, HES5, HEY2, HHAT, HHATL, HK3, HMGCS2, HMOX1, HNMT, HORMAD2, HOXA4, HOXA5, HOXA6, HOXA7, HOXB2, HOXB3, HOXB4, HOXB5, HOXB7, HSD11B1L, HSD17B1, HSPB7, HUNK, ID1, IDUA, IFITM10, IGDCC4, IGF2BP1, IGFBP1, IGFBP7, IGSF11, IL10RB, IL2RG, IL7R, IL9, ILDR2, INHBA, INVS, IQCH, IQCK, IQUB, IRAG1, ISLR, ISM1, ISOC1, ITGA11, ITGA2, ITGB2, ITGB5, ITPKB, JAG2, JAK3, JCHAIN, JMJD7, KANSL3, KATNB1, KCNA2, KCNE3, KCNF1, KCNH7, KCNJ11, KCNJ4, KCNK10, KCNK15, KCNK2, KCNMB1, KCNQ1, KCTD3, KCTD8, KDM5A, KIF11, KIT, KITLG, KL, KLF6, KLHL10, KLHL17, KMT2D, KPNA5, KRT13, KRT222, LAMA4, LAMB4, LAMP5, LAPTM4B, LAPTM5, LARGE2, LARP1B, LARP4B, LCOR, LDHA, LHFPL5, LIN28A, LIPC, LITAF, LMCD1, LMX1B, LPL, LRP4, LRRC56, LSMEM1, LUZP2, LYPD1, LYPD6, LYVE1, LZTS3, MAEL, MAFA, MAFB, MAL2, MAN2A2, MANSC4, MAP1A, MAP3K1, MAP3K21, MAP7D2, MAPK12, MAT1A, MATN4, MBLAC2, MBP, MC4R, MCM8, MCOLN2, MCOLN3, MCTP1, MDGA1, ME3, MEGF11, MEIG1, MEP1B, METTL13, METTL25B, MFAP5, MFGE8, MICAL2, MIEF1, MLANA, MLC1, MMEL1, MMP13, MMP2, MMRN1, MOV10L1, MPPED2, MPZL3, MSRB3, MSTN, MT-CO3, MT-CYB, MTA2, MTHFD1L, MTMR6, MTMR7, MYL3, MYL4, MYLK, MYO1F, MYO5A, MYO5C, MYOZ2, NAA60, NANOG, NCKAP5, NDEL1, NDNF, NDRG1, NEGR1, NEK5, NELL1, NEURL1, NFASC, NFATC1, NGB, NGFR, NICOL1, NIN, NIPAL1, NKAIN4, NLRC5, NMNAT3, NMRK2, NPAS3, NPTX2, NPY2R, NQO2, NR0B1, NR0B2, NR2F2, NR5A1, NRBP1, NRG1, NRTN, NRXN1, NSF, NSG1, NT5E, NTAQ1, NTF3, NTN4, NUDT19, NWD2, NXPH2, NXT2, OCM2, OGA, OGDHL, OGN, OIT3, OLFM1, OPCML, OPRK1, OPTN, OSBP, OSBPL10, OSBPL3, P2RX3, P2RY6, P2RY8, P4HA2, P4HA3, PABPN1L, PACSIN3, PADI3, PAIP1, PALMD, PAPOLG, PCDH15, PCOLCE2, PCSK7, PCYT1B, PDC, PDE5A, PDK4, PDLIM3, PEBP4, PELI2, PENK, PEPD, PEX1, PGBD5, PGM1, PHACTR3, PIEZO2, PIK3CB, PIK3R5, PIN4, PIP5K1B, PITX2, PIWIL1, PLAC9, PLAU, PLCD4, PLCXD3, PLD5, PLEK2, PLEKHA3, PLEKHA6, PLEKHF1, PLEKHH2, PLOD2, PLPP3, PLPPR5, PMCH, PMM1, PMP22, PMS1, PNLDC1, PNPLA8, POLRMT, POMGNT1, PON1, PPIP5K2, PPP1R1C, PPP2R5D, PPP3CA, PRCP, PRDM1, PRDM2, PRELID3A, PRICKLE1, PRKCB, PROK1, PRRG1, PRSS23, PRSS35, PRUNE2, PTBP3, PTGER3, PTGES, PTGES3L, PTGS2, PTPN20, PTPN5, PTPN6, PTPN7, PTPRG, PVALB, QSOX1, RAB15, RAB19, RABGAP1L, RAD54L2, RAD9B, RAG2, RALY, RAMP1, RAMP2, RAMP3, RAPH1, RASD2, RASGEF1B, RASGEF1C, RASL11B, RASL12, RBM6, RBMS2, RBPMS2, RCOR1, REC114, RECQL5, REEP5, RELN, RETREG1, RFLNB, RGMB, RGS6, RHBDF2, RHBG, RHOBTB1, RHOF, RHOJ, RIBC2, RIN3, RIPOR3, RMI1, RNF216, RNF41, RRM2, RSPO3, RTKN2, RUNX1T1, RUNX2, RUSC2, S100A1, S100A10, S100A11, S100Z, SALL4, SAMD8, SAT1, SAXO2, SCAPER, SCGN, SCML2, SCN3B, SCNN1G, SELENOS, SEMA3D, SEMA6A, SEPTIN11, SEPTIN5, SERINC5, SERPINF2, SERPINI1, SFT2D2, SGCZ, SGK2, SGPP2, SH2D4A, SH3D19, SHANK2, SHTN1, SIDT1, SIN3B, SIRT4, SKAP2, SKIL, SLC16A3, SLC16A5, SLC1A1, SLC22A3, SLC22A7, SLC26A7, SLC2A12, SLC2A14, SLC2A2, SLC34A2, SLC35A3, SLC35F4, SLC35G1, SLC38A11, SLC39A6, SLC41A3, SLC46A3, SLC4A11, SLC5A1, SLC5A11, SLC5A12, SLC7A11, SLC7A4, SLITRK1, SLN, SMAD6, SMAGP, SMARCC1, SMC1B, SMCHD1, SMOC1, SMPD3, SNAPC4, SNCA, SNCG, SNRNP200, SORCS1, SORCS3, SOX18, SOX3, SOX6, SPATA4, SPOCK1, SPON2, SPP2, SPTLC3, SPTSSB, SRCIN1, SRD5A3, SRPX2, SRSF5, SS18L1, SSPN, SST, ST14, ST3GAL1, ST3GAL5, STAC, STAP1, STBD1, STING1, STK11, STK31, STK32A, STK38L, STN1, STON1, STRA6, STX1A, STX3, STXBP1, SULT1B1, SUPT3H, SUSD5, SYK, SYNE3, SYNPO, SYNPO2, SYPL1, TAF1B, TAGLN, TAT, TBC1D14, TBX18, TC2N, TCFL5, TCIRG1, TDRD1, TDRD15, TDRD5, TDRD6, TDRD9, TECPR1, TEF, TENM2, TFCP2L1, TFPI2, TFRC, TGFBR2, TGIF2, THBS4, TIGD5, TLR5, TLR7, TM4SF1, TMC5, TMCC2, TMCC3, TMED8, TMEM108, TMEM125, TMEM140, TMEM150C, TMEM163, TMEM171, TMEM254, TMEM255A, TMEM26, TMEM268, TMEM45B, TMEM59, TMEM79, TMOD1, TMPPE, TMPRSS2, TMSB4X, TMT1A, TNFAIP6, TNFRSF10B, TNFRSF11B, TNNI1, TNS4, TOGARAM2, TP73, TPD52, TPM1, TPM4, TPO, TRAF3, TRANK1, TRAPPC11, TRHDE, TRIM2, TRIM55, TRIM71, TRPC4, TRPM2, TRPM6, TRPV2, TSHZ2, TSPAN13, TSPAN16, TTC36, TTC39A, TTC7B, TTLL4, TUB, TWIST1, TWIST2, TYK2, UBE2G1, UBE2Z, UCK1, ULK1, UMOD, UNC5D, UNC93A, UNC93B1, USP2, USP44, UTS2B, VANGL2, VEPH1, VIM, VIPR2, VNN1, VPS13D, VSTM4, VWC2, VWCE, WDR18, WDR31, WDR41, WDR7, WDR72, WDR86, WNT11, WNT5A, WNT9A, XIRP1, YES1, ZC3H3, ZC3HAV1, ZFPM2, ZNF106, ZNF319, ZNF395, ZNF438, ZNF451, ZNF507, ZNF536, ZNF804A, ZNF827, ZNF831, ZP2, ZPLD1, ZYX

Column: Table1.XLSX-Table_S6-Unnamed_1
Caption: Click here for additional data file
Genes (120): ABCC5, ACSF2, AKAP19, AMBRA1, AOAH, APLP2, ARHGAP8, ATP8A2, BRINP1, CALR3, CCN4, CD7, CD99, CLDN1, COL3A1, COL9A1, CPEB1, CPM, CPNE8, CPS1, CRHBP, CXCR4, DAB2, DAZL, DDX4, DGKQ, DIRAS2, DMRTB1, DND1, ELAVL2, ENKD1, EPB41, ESRP2, EZR, FAM135B, FAM241A, FAS, FHL2, FKBP6, FOLR1, GAS6, GATA6, GDPD5, GLRX, GPAT3, GPR157, GRIA1, GUCY1A1, H1-8, HAGHL, HBE1, HKDC1, HOXB4, HOXB5, IL10RB, IL9, IRAG1, KCNF1, KDR, KYNU, LARGE2, LUZP2, MAEL, MCTP1, MEIS2, MFGE8, MPZL3, MSTN, NANOG, NEFL, NEURL1, NGFR, NKAIN4, NPY2R, NRTN, OGN, OPCML, P2RY8, P4HA1, PADI3, PALMD, PDC, PIP5K1B, PITX2, PIWIL1, PNLDC1, PPEF1, PRRX1, RALY, RGMB, S100A12, SCAPER, SERPINF1, SERPINF2, SLC16A3, SLC1A3, SLC34A2, SLC45A3, SMYD1, SNAP23, SNCA, SPINK5, SPTSSB, SRD5A3, SYTL2, TDRD1, TDRD5, TDRD9, TESC, TMOD1, TRIM2, TRIM55, TTC39A, TWIST1, UMOD, UTS2B, VTN, WNT11, ZC3HAV1, ZFPM2

Column: Table1.XLSX-Table_S7-Unnamed_1
Caption: Click here for additional data file
Genes (617): ABAT, ABCA12, ABCB11, ACBD7, ACE, ACKR3, ACTA2, ACTG2, ADAM33, ADAMTS15, ADAMTS17, ADAMTS20, ADGRA1, ADRA1B, AFAP1, AFF2, AGO1, AGO3, AGPAT3, AGT, AK1, AKAP12, AKAP19, AKR1B10, ALDH1A1, ALDH1A2, ALDH1A3, ALKBH5, ANGPT1, ANGPT4, ANGPTL1, ANGPTL2, ANKRD27, ANTXR1, AP3B2, APBA2, APOA1, APOC3, APP, ARFGEF3, ARHGAP24, ARID3C, ARL4A, AS3MT, ASB5, ATL1, ATP2B1, ATR, B3GALT2, BCO2, BEND4, BIN2, BMP2, BMP4, BNC1, BNC2, BOK, BRCA1, BRINP3, C1QA, C1QTNF12, C1QTNF6, C3orf70, C7, CA10, CACNA1G, CACNG3, CALCRL, CALD1, CALHM5, CALR3, CAMK2D, CAP2, CAPZA2, CCDC170, CCDC28A, CCDC82, CCK, CCL19, CCN4, CCND3, CCR5, CCR7, CD248, CD44, CD9, CD99, CDC42EP1, CDH11, CDH13, CDH23, CDK8, CDT1, CENPO, CEP192, CHD7, CHRM2, CHST3, CITED4, CKB, CLEC3B, CLIC2, CLMP, CLTB, CLUH, CMTM7, CNDP1, CNIH3, CNMD, CNN2, CNNM2, CNP, CNTD1, COL26A1, COL3A1, COL5A2, COL6A1, COL6A2, COL8A1, COPS7B, CORIN, CPEB1, CPLX1, CPM, CPN1, CPNE8, CPS1, CPZ, CREB3L3, CRIP2, CRISPLD2, CRYL1, CSRP1, CTNNA2, CTSK, CTSO, CUBN, CXCL12, CXCL14, CYP24A1, DAB2, DAZL, DCBLD1, DCN, DDX28, DEAF1, DEF6, DENND5B, DES, DGKQ, DHRS13, DHRS3, DIPK1C, DISP1, DLGAP2, DMD, DMRTB1, DNAAF11, DNAH10, DNAJC22, DNASE1L3, DNM3, DOK5, DPYS, DRD3, DRD4, DUSP26, EDIL3, EGF, EGFL6, EHD4, ELK3, EMILIN2, EMP1, EMP2, ENHO, ENKD1, ENPEP, ENTREP1, EPB41, EPCAM, EPHB1, EPHB6, ERBB4, ERG, ESM1, ESR1, ESRP2, ETNPPL, ETS2, EXOSC8, EZR, F2RL2, F2RL3, FABP3, FABP6, FAM221A, FAM237B, FAM3B, FBLN1, FBXO15, FBXO8, FETUB, FGB, FGF10, FGR, FHL1, FHL2, FHL3, FHOD1, FKBP6, FLI1, FLOT2, FLRT2, FLVCR2, FN1, FNBP1, FOXP2, FST, FYB1, FYN, FZD4, G0S2, GABRA3, GALNT18, GALNT9, GAS2, GASK1B, GATA3, GBGT1, GCHFR, GEM, GFRA2, GHR, GLCCI1, GLI2, GLIPR2, GLP1R, GLRX, GNAI2, GNG10, GPAT3, GPLD1, GPR137B, GPR157, GPR183, GPR20, GPX3, GPX7, GPX8, GREM2, GRIA1, GRIK4, GUK1, H1-8, HAAO, HAS2, HELLS, HIVEP3, HKDC1, HMOX1, HORMAD1, HOXA3, HOXB2, HOXB3, HOXB4, HOXB5, HOXB6, HS3ST6, HSPA12A, HSPB9, HTR1B, HTR1E, HTR2A, HTR2B, HTR4, ICA1, ID1, ID2, ID3, IDNK, IFI27L2, IGDCC3, IGF1R, IGFBP1, IL10RB, IL11RA, IL13RA2, IL15, IRAG1, IRF1, IRF6, ISLR, ISOC1, ITGA8, ITGA9, ITGB5, ITSN2, KAZALD1, KCNE3, KCNE4, KCNIP4, KCNJ2, KCNK1, KCNMB1, KDR, KIAA0513, KIF6, KIT, KLHL2, KLHL32, KLHL4, KRT17, KRT40, LAMB4, LAPTM4B, LARP1B, LAT2, LCP1, LCT, LDB2, LHFPL5, LHX9, LINGO1, LIX1, LMO2, LMO7, LMOD1, LPAR1, LRAT, LRP11, LRP1B, LRP4, LRRC17, LRRC3B, LRRC49, LRRTM1, LTN1, LUM, LURAP1L, LY6E, LY86, LY96, LYVE1, MAEA, MAFB, MALL, MAP1B, MAP3K9, MAP7D2, MAPKAPK3, MARCHF3, MASTL, MC5R, MEIS1, MEIS2, MERTK, MFAP5, MGAT4C, MLANA, MMP16, MMP2, MMP23B, MMP28, MMP9, MND1, MOGAT1, MOV10L1, MPST, MPZL3, MRAP2, MRC1, MSI2, MSTN, MT-ATP6, MT-CO1, MT-CYB, MT-ND1, MT-ND2, MT-ND4, MT-ND4L, MT-ND5, MTHFD1L, MXD4, MXRA8, MYL4, MYLK, MYO19, MYO5A, MYO9B, MYOZ2, MZT1, NAALAD2, NANOG, NECAB2, NEMP2, NEURL1B, NHERF2, NIBAN2, NICOL1, NINJ1, NKAIN4, NMNAT3, NOS3, NOTO, NOX3, NPTX2, NPY1R, NPY2R, NR1H4, NR2F2, NR6A1, NRBP2, NSD3, NSMCE2, NTN1, ODC1, OGN, OIT3, OMA1, OPTC, ORAI1, OSBPL6, OSTN, P2RY8, P3H3, PALMD, PARD6A, PARVG, PCDH8, PCDHGC3, PCP4, PDGFRA, PDLIM5, PDLIM7, PI15, PIK3R1, PIK3R5, PITX2, PIWIL1, PKDCC, PKP2, PLA2G4A, PLAT, PLAU, PLCD1, PLEKHB2, PLK2, PLPP3, PNLDC1, PODN, POSTN, PPIC, PPRC1, PRELID3A, PRICKLE1, PRNP, PROK1, PRTG, PTCH2, PTDSS1, PTGS1, PXDN, RAB15, RAB36, RAB3B, RALY, RAMP2, RAMP3, RAP1GAP2, RARRES2, RASD2, RASL12, RASSF2, RBM24, RBPMS2, RDH14, REC114, RECK, RERGL, RETREG1, RFT1, RFTN1, RFTN2, RGMB, RGN, RGS14, RGS18, RGS7, RHOBTB1, RIF1, RLBP1, RSPO1, RSU1, RUNX1T1, S100Z, SALL4, SBNO1, SCAPER, SCGN, SCNN1A, SCUBE1, SEC24D, SELENBP1, SERPINE2, SGCG, SGPP1, SH2D3C, SH3PXD2A, SH3PXD2B, SIPA1L1, SLAMF8, SLC16A14, SLC16A3, SLC16A6, SLC16A9, SLC1A3, SLC2A12, SLC2A9, SLC34A2, SLC37A1, SLC66A2, SLC67A1, SLC9A9, SLCO2A1, SLN, SMC1B, SMIM3, SMOC1, SMOC2, SORL1, SOX3, SPINK5, SPP2, SPRY1, SPSB1, SPTSSB, SRD5A3, SRL, ST8SIA5, ST8SIA6, STAB1, STAP1, STMP1, SYNE3, SYNPO, SYNPO2, TBC1D14, TBC1D19, TBC1D22B, TCFL5, TDRD5, TDRKH, TEK, TERT, TEX12, TF, TFCP2L1, TFPI, TFRC, THBS2, TICRR, TIMD4, TLR4, TM4SF18, TMEM100, TMEM108, TMEM204, TMEM26, TMEM272, TMEM9, TMT1A, TNFAIP2, TNFRSF10B, TNFRSF1B, TNFRSF6B, TNIK, TNRC6B, TOM1L1, TOMM70, TPD52L1, TPM1, TPMT, TPPP, TRIM71, TRPA1, TRPC4, TRPV2, TSHZ3, TSPAN13, TTC39A, TWIST1, TWIST2, UBE2R2, UBR5, UCK1, UNC93A, URI1, USH1C, USP28, USP43, USPL1, UTS2B, VIM, VRTN, VSTM4, WDR76, WNT2B, WNT6, WNT9A, ZAP70, ZBTB11, ZBTB38, ZC3HAV1, ZFPM2, ZNF598, ZP3

Column: Table1.XLSX-Table_S8-Unnamed_1
Caption: Click here for additional data file
Genes (409): ABCA12, ACBD7, ACKR3, ADAM12, ADAM33, ADGRD1, ADGRF5, AKAP12, AKAP19, AKR1B10, ALDH1A3, ALDH1L2, AMN1, ANGPT1, ANGPT4, ANGPTL1, ANGPTL2, ANTXR1, APBA2, APCDD1, APLNR, AQP5, ARFGEF3, ARHGAP28, ASB3, ASRGL1, ASTN2, ATF3, ATOH8, ATP6V1C2, BCAR1, BCAT1, BLVRA, BMF, BMP4, BRCA1, BTBD10, C3AR1, C3orf70, C7, CA10, CA12, CACNG3, CALR3, CAMKK1, CAP2, CCDC170, CCDC80, CCR5, CD36, CDC7, CDH23, CDON, CEP192, CFC1, CHGB, CHST8, CKB, CKMT1B, CLBA1, CLGN, CLMP, CMTM7, CNIH3, CNMD, CNTD1, COL14A1, COL26A1, COL3A1, COL5A2, COL6A1, COL8A1, COL9A1, COX17, CPEB1, CPM, CPNE2, CPNE8, CPS1, CRISPLD2, CRYBB1, CSRNP3, CSRP1, CTSO, CXCL12, CYP51A1, DAZL, DCPH1, DDX25, DDX4, DEAF1, DEPDC1, DIPK2A, DISP1, DMD, DMRTB1, DNAH10, DNASE1L3, DND1, DOC2B, DOK5, DRD4, DTX3L, ECRG4, EGFL6, ELAVL2, ELAVL4, EMILIN2, EPB41, EPCAM, EPHB1, ERAP1, ERG, ESR1, EXOC3L4, EYA4, F2RL2, FABP3, FAM107B, FBLIM1, FBLN1, FBLN2, FBXO15, FBXO5, FDFT1, FGFBP2, FIBIN, FKBP6, FLI1, FLRT2, FMOD, FOXP1, FST, FYN, FYTTD1, FZD4, G0S2, GABRA3, GABRP, GAD1, GALNT3, GALNT6, GALNT9, GALR1, GAS2, GATA5, GDPD4, GGT7, GLI2, GLT1D1, GNB3, GPAT3, GPC3, GPI, GPR157, GPR20, GPR39, GPX3, GREM1, GREM2, GRIK4, GRIP2, GTSE1, GUK1, GYG2, H1-8, HAS2, HMOX1, HOXA3, HOXB4, HOXB5, HPSE2, HSDL1, HSP90AB1, HSPA14, HSPA4L, HTR1E, HYCC1, ICA1, ID1, ID2, ID3, IFIH1, IL11RA, IL1RAP, INHBA, IRAG1, IRF1, IRF9, ISLR, ISOC1, ITGA8, ITSN2, KCNH6, KCNJ2, KCNK1, KCNMB1, KCNQ3, KHDRBS3, KIAA0513, KIF15, KIF26B, KIF2C, KLHL32, KNSTRN, KRT17, LAMA5, LAMB2, LAPTM4B, LHFPL5, LHX1, LMO2, LNX1, LOXL3, LRAT, LRFN2, LRIG3, LRP4, LRRCC1, LRRTM1, LUM, LY6E, LYVE1, MAEL, MAFB, MAP3K1, MASP2, MASTL, MATN2, MDH1B, MEIS1, MEIS2, MESD, MGME1, MGP, MLANA, MMACHC, MMP2, MMP9, MMRN1, MOV10L1, MSTN, MTHFD1L, MX1, MYL2, MYO3A, MYO3B, NCALD, NHERF2, NIBAN2, NKAIN2, NKAIN4, NMI, NOTO, NOX3, NPY2R, NR6A1, NRG2, NRP2, NTF3, NTN1, NUF2, ODC1, ORC1, ORC2, ORC5, OSTN, PABPN1L, PAK1, PARD6G, PARP9, PBK, PCOLCE, PCYT1B, PDE3A, PITPNM3, PITX2, PIWIL1, PKDCC, PKP2, PLAT, PLCD1, PLD6, PLPP3, PNLDC1, PODN, POLA1, POSTN, PRELID3A, PRICKLE1, PRSS35, PTBP2, PTCHD1, PTGS1, PTPRZ1, PXDN, PXYLP1, RAB38, RAP1GDS1, RASD2, RASL11A, RASSF3, RBM46, REC114, REEP5, REM1, RFC3, RGS16, RGS7, RHOBTB1, RHOU, RIMS2, RIPPLY3, RLBP1, RND2, RSPO1, RTKN2, RTN4R, RUNX1T1, RUVBL1, SBNO1, SCAPER, SERPINB1, SERPINB10, SERPINE2, SHQ1, SLAMF8, SLC16A14, SLC16A3, SLC1A3, SLC2A1, SLC2A12, SLC37A1, SLC7A5, SMC1B, SMC5, SMIM5, SMOC1, SMOC2, SMS, SORCS2, SPOCK1, SPOCK3, SPON2, SPP2, SPRY1, SSBP2, STAB1, STAB2, STAP1, STING1, STK31, STRADA, SYNDIG1L, SYNPO, SYTL2, TACC1, TAGLN, TAPBPL, TBC1D8B, TBX18, TDRD1, TDRD5, TDRD6, TDRD9, TDRKH, TEDC1, TEK, TEKT1, TEN1, TERB1, TES, TEX12, TFCP2L1, THBS2, THOP1, TMEM100, TMEM108, TMEM123, TMEM45B, TMEM72, TMT1A, TNFRSF1B, TNFRSF6B, TNIP3, TOM1L1, TRIM2, TRIM71, TRPA1, TRPC4, TSHZ3, TTC39A, TVP23A, TWIST1, UHRF1, UNC80, USP28, UTS2B, VIP, VPS13C, VSTM4, WDR41, WNT6, XPA, XPO4, XRCC6, ZFPM2, ZNF804A, ZP3

Column: Table1.XLSX-Table_S9-Unnamed_1
Caption: Click here for additional data file
Genes (28): AKAP19, CALR3, COL3A1, CPEB1, CPM, CPNE8, DAZL, DMRTB1, EPB41, FKBP6, GPR157, H1-8, HOXB4, HOXB5, IRAG1, MSTN, NKAIN4, NPY2R, PITX2, PIWIL1, PNLDC1, SCAPER, SLC16A3, TDRD5, TTC39A, TWIST1, UTS2B, ZFPM2
